Paper: PMC11380221
Gene lists read by software from the paper's tables and supplementary files (Rummagene). Names were converted to human gene symbols, whatever the organism studied; row order is not kept.

Column: cbm-40-cbm230407-s001.docx-1-Genes
Genes (67): ALK, APP, ATRX, AXL, BACH2, BCL2, BCL2L11, BNIP3, BRAF, CASP8, CD40, CDKN2A, CFLAR, CYLD, DIABLO, DNMT1, EGFR, FADD, FAS, FASLG, FLT3, GATA3, HAT1, HDAC9, HSP90AA1, HSPA4, ID1, IDH1, IDH2, IPMK, ITPK1, KLF9, LEF1, MAP3K7, MAPK8, MLKL, MPG, MYC, MYCN, OTULIN, PANX1, PLK1, RIGI, RIPK1, RIPK3, RNF31, SIRT1, SIRT2, SIRT3, SLC39A7, SPATA2, SQSTM1, STAT3, STUB1, TARDBP, TERT, TLR3, TNF, TNFRSF1A, TNFRSF1B, TNFRSF21, TNFSF10, TRAF2, TRIM11, TSC1, USP22, ZBP1
